Paper: PMC4102035
Gene lists read by software from the paper's tables and supplementary files (Rummagene). Names were converted to human gene symbols, whatever the organism studied; row order is not kept.

Column: BMRI2014-232546.nxml--Gene_deregulated
Caption: A number of driver mutations have been implicated in the clonal evolution of MM (**Table 5**)  Driver mutations that may be responsible for clonal evolution in MMAFF1RUNX2BRCA2UNC5DZKSCAN3Rb1
Genes (7): MAFA, MAF, NSD2, CCND1, CCND3, MAFB, CCND2

Column: BMRI2014-232546.nxml--Gene
Caption: A number of driver mutations have been implicated in the clonal evolution of MM (**Table 5**)  Driver mutations that may be responsible for clonal evolution in MMAFF1RUNX2BRCA2UNC5DZKSCAN3Rb1
Genes (10): NRAS, BRAF, PRDM1, KRAS, TRAF3, TP53, CYLD, TENT5C, RB1, DIS3

Column: BMRI2014-232546.nxml--Affected_gene
Caption: A number of driver mutations have been implicated in the clonal evolution of MM (**Table 5**)  Driver mutations that may be responsible for clonal evolution in MMAFF1RUNX2BRCA2UNC5DZKSCAN3Rb1
Genes (5): ZKSCAN3, UNC5D, AFF1, RUNX2, BRCA2
